Paper: PMC4241359
Source: Rummagene, which extracts columns of genes from supplementary tables. Genes are given as human symbols even where the study used another organism, and not in the table's order.

Column: v1.xml-Table_1-Gene
Genes (5): ALK, FOXR1, LIN28B, MYCN, PTPN11

Column: v1.xml-Table_2-Gene
Genes (5): ATRX, CADM1, CAMTA1, CASZ1, CHD5
